Paper: PMC13720479
Source: Rummagene, which extracts columns of genes from supplementary tables. Genes are given as human symbols even where the study used another organism, and not in the table's order.

Column: mmc1.pdf-0-Genes
Genes (13): ABCD3, IL12RB1, SCLT1, TMEM237, ASL, ALMS1, NHP2, IFT27, DYNC2H1, PNPLA6, SEMA4D, DLL4, TTC8

Column: mmc1.pdf-0-Unnamed_0
Genes (14): WDR19, MMEL1, TCF4, CP, PLIN1, NPHP3, DGUOK, UNC45A, B9D1, TMEM231, IQCB1, MPI, BBS5, MST1

Column: mmc1.pdf-0-Unnamed_1
Genes (14): AP1S1, WDPCP, NEK8, IL12A, RPGRIP1, IRF5, ACADVL, BBS4, TMEM216, PMM2, INSR, CEP290, PHKG2, TNPO3

Column: mmc1.pdf-0-Unnamed_2
Genes (14): CLDN1, UBR1, BCS1L, POU2AF1, NPHP1, B9D2, PHKB, CSPP1, SCYL1, TMEM67, NOP10, USP53, PRIM1, IFT140

Column: mmc1.pdf-0-Unnamed_3
Genes (14): SCAPER, IFT74, RPGRIP1L, PTRH2, EOGT, MKKS, CTNNB1, ATP6AP1, TMEM107, BBS1, SPIB, DOCK6, INPP5E, RINT1

Column: mmc1.pdf-0-Unnamed_4
Genes (14): TRIM32, RBCK1, IFT54, IFT56, TULP3, RBPJ, BBS10, FADD, TALDO1, PHKA2, TERT, CEP19, AGL, CC2D2A

Column: mmc1.pdf-0-Unnamed_5
Genes (14): ABCB4, ARL6, WDR35, TCTN2, KIF3B, IFT172, TXNDC15, PYGL, CYP7B1, PKHD1, NPHP4, NOTCH1, INVS, IFT122

Column: mmc1.pdf-0-Unnamed_6
Genes (13): BBS9, ALG9, TCTN3, SDCCAG8, MTTP, BBS12, ANKS6, BBS2, MED12, HBB, GPR35, CCDC28B, MET

Column: mmc1.pdf-0-Unnamed_7
Genes (13): LIPA, OFD1, ASAH1, DZIP1L, PEX1, MKS1, DCDC2, BBS7, DPM1, HAMP, GLIS3, NEK1, SLC51A

Column: mmc1.pdf-0-Unnamed_8
Genes (13): LZTFL1, KIF12, BBIP1, NGLY1, CEP164, SLC51B, DNASE2, GPD1, TCTN1, TNFSF15, IFT80, SLC25A13, ARHGAP31
